Paper: PMC4745342
Source: Rummagene, which extracts columns of genes from supplementary tables. Genes are given as human symbols even where the study used another organism, and not in the table's order.

Column: nihms733253.nxml--Locus_name; NIHMS733253-supplement-1.docx-5-Locus_name; NIHMS733253-supplement-1.docx-6-AMD_locus_region_Merged_LD_intervals_after_adding_-_500kb_region; NIHMS733253-supplement-1.docx-15-Locus_name; NIHMS733253-supplement-1.docx-19-Locus_name; and 4 more
Caption: analysis (CFH, CFI, TIMP3, SLC16A8; conditioned P = 1.2×10–6, 1.0×10–8, 9.0×10–8, or 3.1×10–6, respectively, **Table 2**)  Four genes with a significant rare variant burden within the 34 AMD loci independent from other identified variantsWe computed a gene-based burden test of rare protein-altering variants comparing 16,144 advanced AMD cases and 17,832 controls. Shown are P-values from the variable threshold test (up to 100 million permutations) and Odds Ratios from the collapsed burden test, both adjusted for the other identified variants in the respective locus (locus-wide conditioning). Four genes (among the 703 genes in the 34 AMD locus regions) showed a significant (P < 0.05/703 = 7.1 × 10–5) burden. Details about the corresponding rare variants underlying the observed burden can be found in Supplementary File 4. Results for the 14 genes that show significant burden within the 34 AMD loci without locus-wide conditioning are shown in Supplementary Table 11. Rare variants were defined here as variants with minor allele frequency in cases and controls < 1% in each of the ancestries, European, Asian, and AfricanTotal (Exome Chip Base + Custom)CFHCFITIMP3SLC16A8
Genes (22): SLC16A8, CFI, CNN2, ACAD10, B3GLCT, C3, TGFBR1, ARHGAP21, TRPM3, COL8A1, TNFRSF10A, APOE, COL4A3, ABCA1, CFH, MMP9, CETP, RAD51B, LIPC, VEGFA, C9, CIMIP1

Column: NIHMS733253-supplement-1.docx-9-Locus_name; NIHMS733253-supplement-2.docx-8-Locus_name
Caption: cases with GA and/or CNV, intermediate AMD cases, and control subjects across 26 studies (**Supplementary Table 1**)
Genes (22): SLC16A8, ARHGAP21, RAD51B, CFI, COL8A1, ABCA1, CETP, COL4A3, ACAD10, CIMIP1, APOE, CFH, VEGFA, C9, TRPM3, LIPC, B3GLCT, MMP9, CNN2, TGFBR1, CTRB2, C3

Column: NIHMS733253-supplement-1.docx-10-Locus_name; NIHMS733253-supplement-2.docx-9-Locus_name
Caption: cases with GA and/or CNV, intermediate AMD cases, and control subjects across 26 studies (**Supplementary Table 1**)
Genes (10): CFH, ABCA1, CFI, LIPC, C3, APOE, VEGFA, TNFRSF10A, C9, SLC16A8

Column: NIHMS733253-supplement-1.docx-11-Locus_Name; NIHMS733253-supplement-2.docx-10-Locus_Name
Caption: cases with GA and/or CNV, intermediate AMD cases, and control subjects across 26 studies (**Supplementary Table 1**)
Genes (5): CFH, CFI, C3, APOE, C9

Column: NIHMS733253-supplement-1.docx-11-Gene; NIHMS733253-supplement-2.docx-10-Gene
Caption: cases with GA and/or CNV, intermediate AMD cases, and control subjects across 26 studies (**Supplementary Table 1**)
Genes (10): C9, CFI, CFH, FUT6, C3, APOE, CFHR5, SKIC2, NRTN, ARMS2

Column: NIHMS733253-supplement-1.docx-12-Gene; NIHMS733253-supplement-2.docx-11-Gene
Caption: cases with GA and/or CNV, intermediate AMD cases, and control subjects across 26 studies (**Supplementary Table 1**)
Genes (14): CFHR5, CFI, CFHR4, C3, ASPM, CFH, TIMP3, KCNT2, CFB, SLC16A8, F13B, CFHR2, DXO, ATF6B

Column: NIHMS733253-supplement-1.docx-16-Gene_Name; NIHMS733253-supplement-2.docx-15-Gene_Name
Caption: cases with GA and/or CNV, intermediate AMD cases, and control subjects across 26 studies (**Supplementary Table 1**)
Genes (11): MMP19, SPEF2, COL4A3, ABCA1, ARHGAP21, SRPK2, TRPM3, PTPN11, BCAR1, RDH5, PILRB

Column: NIHMS733253-supplement-1.docx-18-GA_vs_Cob_----------------------------------------_1; NIHMS733253-supplement-2.docx-17-GA_vs_Cob_----------------------------------------_1
Caption: cases with GA and/or CNV, intermediate AMD cases, and control subjects across 26 studies (**Supplementary Table 1**)
Genes (21): C3, CNN2, ARHGAP21, OCA2, CETP, CIMIP1, TRPM3, SLC16A8, TGFBR1, CFI, VEGFA, C9, ACAD10, B3GLCT, ABCA1, LIPC, MMP9, APOE, TNFRSF10A, SPEF2, RAD51B
